Paper: PMC5399393 (part 9 of 11)
Gene lists read by software from the paper's tables and supplementary files (Rummagene). Names were converted to human gene symbols, whatever the organism studied; row order is not kept.

Column: 12864_2017_3667_MOESM4_ESM.xlsx-Sheet1-Imflammatory_Bowel_Disease
Caption: We retrieved from the literature [17–2**4**]  Total number of genes of each comorbid condition utilized for this study. Highlighted in blue are ASD sibling disorders. (XLSX 135 kb)
Genes (1148): AARD ABCB1 ABCC3 ABCC4 ABCC5 ABCF2 ABCG2 ABLIM1 ABO ACADM ACADS ACE ACKR1 ACP1 ACTB ADA ADAD1 ADAM17 ADAM33 ADAMDEC1 ADCY9 ADRA2A ADRA2C AFG1L AGER AGMAT AGR2 AGT AGTR2 AHR AIF1 AKR1C1 AKT2 ALOX5 ALPL AMD1 AMIGO3 AMT ANAPC13 ANKRD55 ANO6 AOX1 AP3M2 APC APEH APEX1 APLNR APOB APOE ARFRP1 ARHGAP9 ARHGEF2 ARMC2 ARMS2 ARPC1A ARPC2 ASCC3 ATF2 ATF6 ATG10 ATG16L1 ATG16L2 ATG4A ATG4D ATG5 ATM ATP5IF1 ATXN2L AURKA B2M B4GALT1 BACH2 BANK1 BAZ1A BCL11A BCL3 BDNF BEND3 BGN BLTP1 BPI BRAF BRD7 BRWD1 BSN BTNL2 C10orf67 C2 C3 C4BPA C5 CACNA2D1 CACNG3 CADM1 CADM2 CALCOCO2 CALHM6 CALR CAPN14 CAPN8 CARD8 CARD9 CASP9 CAT CAVIN1 CBS CCDC122 CCDC91 CCHCR1 CCK CCKAR CCL11 CCL13 CCL18 CCL2 CCL20 CCL21 CCL24 CCL26 CCL28 CCL3 CCL3L1 CCL4 CCL4L1 CCL5 CCL7 CCN2 CCND1 CCNY CCR2 CCR5 CCR6 CCR9 CD14 CD19 CD207 CD209 CD24 CD247 CD300LF CD40 CD40LG CD55 CD58 CD70 CDC42 CDH1 CDH3 CDHR4 CDK11A CDK6 CDKAL1 CDKN1A CDKN2B CDX2 CEACAM6 CENPW CEP43 CEP63 CEP72 CEP85L CETP CFB CFH CFHR1 CFHR3 CFTR CHD2 CHRM3 CHRNA3 CHUK CIBAR2 CIITA CLCA2 CLCN1 CLCN6 CLCN7 CLDN1 CLDN2 CLDN4 CLEC10A CLEC16A CLEC1B CLEC2D CLEC4A CLEC7A CLIC1 CLSTN2 CNR1 CNTN5 COL1A1 COL1A2 COL3A1 COL5A1 COMT COX11 COX8A CPAMD8 CPEB4 CPS1 CREM CRH CRHR1 CRP CSF1R CSF2 CTLA4 CTSH CUL2 CUX2 CX3CR1 CXCL1 CXCL10 CXCL11 CXCL12 CXCL16 CXCL5 CXCL8 CXCL9 CXCR1 CXCR2 CXCR3 CXCR4 CYBA CYBB CYLD CYP1A1 CYP24A1 CYP27A1 CYP27B1 CYP2A6 CYP2C19 CYP2D6 CYP3A4 CYP3A5 CYP4F2 CYP4F3 CYP7A1 DAB2 DAG1 DAGLB DAO DAP DBP DCBLD1 DCC DCTN5 DCX DDO DEFA5 DEFB1 DENND1B DERL3 DIO1 DLD DLG5 DMBT1 DNAH12 DNASE1 DNMT3A DOCK3 DRD2 DSE ECM1 EDIL3 EED EFEMP1 EGF EGFR EGR1 EIF2AK2 EIF4H ELF1 ELMO1 ELOVL2 EMSY ENG ENPEP ENTPD5 EPHX1 EPX ERAP1 ERAP2 ERBB3 ERCC2 EREG ETFDH EXOC2 F13A1 F2 F2RL1 F5 FAAH FABP6 FADS1 FADS2 FAF1 FAM135A FAM167A FAM184A FAS FASLG FBXO38 FCER1A FCGR2A FCGR3A FCGR3B FCHSD2 FCRL3 FGB FGF19 FGF2 FGFR4 FHIT FIG4 FIS1 FKBP5 FLG FLT1 FN1 FNBP1L FOS FOSB FOXO3 FOXP2 FOXP3 FRK FSTL5 FUT1 FUT2 FUT3 FUT8 FYN GABARAP GABRE GALNT2 GAPDH GAS7 GATA6 GCKR GCNT2 GGH GH1 GH2 GJA1 GLI1 GLP2R GLS2 GMPPB GMPS GNA12 GNB3 GNE GPBAR1 GPC5 GPER1 GPR161 GPR35 GPR6 GPSM3 GPX1 GRB2 GRID2IP GRIK2 GRM8 GRN GSDMA GSDMB GSTM1 GSTP1 GSTT1 GTF2E2 GTF3C6 GUCA2B GYPA GYPB H1-3 HACE1 HAPLN1 HDAC2 HEATR3 HEBP1 HERC2 HGF HHIP HJV HLA-A HLA-B HLA-C HLA-DPA1 HLA-DQA1 HLA-DQB1 HLA-DRA HLA-DRB1 HLA-DRB4 HLA-G HMGB1 HMGCS2 HMOX1 HNF4A HNF4G HNMT HORMAD2 HP HPRT1 HPS5 HSF2 HSPA1B HSPA1L HSPA2 HSPA5 HTATIP2 HTR1A HTR2A HTR2B HTR3A HTR3E HYCC1 ICAM1 ICOSLG IDO1 IDO2 IFIT3 IFITM1 IFITM3 IFNA1 IFNG IFNGR2 IGF1 IGF1R IGF2 IGFBP3 IGSF6 IHH IKBKB IKBKG IKZF1 IL10 IL10RA IL10RB IL11 IL12B IL12RB1 IL12RB2 IL13 IL13RA1 IL13RA2 IL15 IL16 IL17A IL17C IL17D IL17F IL17REL IL18 IL18R1 IL18RAP IL19 IL1A IL1B IL1R1 IL1R2 IL1RAP IL1RN IL2 IL20 IL21 IL22 IL23A IL23R IL24 IL26 IL27 IL2RA IL2RB IL33 IL33R IL37 IL38 IL4 IL4R IL5 IL5RA IL6 IL6R IL6ST IL7R ILRUN IMPDH1 IMPDH2 INAVA INPP5B IP6K1 IRAK1 IRAK2 IRAK3 IRAK4 IRF1 IRF5 IRF8 IRGM ISX ITGAL ITGAM ITGB2 ITGB3 ITGB6 ITLN1 ITPA IVD JAK1 JAK2 JAKMIP1 JUN JUND KCNJ10 KCNK9 KCNN4 KCNQ4 KCNQ5 KDELR2 KDM5C KHDRBS3 KIF21B KIF4A KIF5A KIF5C KIR2DL2 KIR2DL3 KIR2DS2 KLB KLHDC1 KLKB1 KLRC4 KMT5B KPNA5 KRAS KRT38 KRT8 KSR2 L1CAM LACC1 LACTB LAG3 LAMA4 LAMB1 LARGE1 LBP LCE3B LCE3C LCN2 LCT LEPR LIN28B LIN7A LMAN1 LPA LPIN2 LPL LPP LRRK2 LRRTM2 LSP1 LTA LTBP1 LTBP4 LY75 LY86 LY96 LYRM4 M1AP MACC1 MACROD2 MADCAM1 MAGI1 MAGI2 MAN1A1 MAP2K1 MAP3K1 MAP3K14 MAP3K7 MAPK1 MAPK11 MAPK12 MAPK13 MAPK14 MAPK3 MAPT MARCKS MASP2 MAX MBD5 MBD6 MBL2 MC4R MCAT MCM9 MDM2 MECP2 MED12 MED24 MEF2C MEFV MEP1A MET METTL23 MGAT3 MGLL MICA MICAL1 MICB MIF MLH1 MLX MMD2 MMP1 MMP10 MMP12 MMP13 MMP14 MMP2 MMP28 MMP3 MMP7 MMP8 MMP9 MOCOS MORC4 MPO MRPL19 MRPS9 MS4A1 MSMB MST1 MST1R MT-ATP6 MT-ATP8 MT-CO1 MT-ND1 MT-ND5 MT1A MT1B MT1E MT1F MT1G MT1H MT1M MT1X MT2A MT3 MT4 MTARC2 MTHFR MTMR3 MTR MTRES1 MTRR MUC1 MUC19 MUTYH MVK MYD88 MYDGF MYLIP MYLK MYO9B NAA25 NAT1 NAT2 NAT8 NAT9 NCALD NCF1 NCF2 NCF4 NDP NDST3 NDUFAB1 NDUFB6 NELL1 NFATC2 NFE2L2 NFKB1 NFKBIA NFKBIL1 NGF NHERF1 NHERF4 NICN1 NIPA1 NKAP NKX2-3 NLGN2 NLRP1 NLRP10 NLRP11 NLRP12 NLRP13 NLRP14 NLRP2 NLRP3 NLRP4 NLRP5 NLRP6 NLRP7 NLRP8 NLRP9 NMRK1 NOD1 NOD2 NOS1 NOS2 NOS3 NOTCH4 NOX3 NPS NPSR1 NQO1 NR0B1 NR0B2 NR1D1 NR1H2 NR1H4 NR1I2 NR2E1 NR2F2 NR3C1 NR3C2 NR5A2 NRAP NRXN1 NSD1 NSF NSUN2 NT5DC1 NT5E NUDT15 NUS1 NXPH1 OBSL1 OCA2 OCTN3 OGG1 OLIG3 OPHN1 OPLAH OPRM1 OR2B11 OR5V1 ORMDL3 OS9 OSTF1 OSTM1 OTUD3 OXT OXTR P2RX7 P2RY4 P4HA2 PADI4 PAK3 PALB2 PARD3 PBX2 PC PCDH19 PCYT1A PDCD1 PDE4D PDGFB PDGFRA PDGFRB PDIA4 PDLIM1 PDPR PDSS2 PDXDC1 PECAM1 PER3 PGAP1 PGK1 PGLYRP1 PGLYRP2 PGLYRP3 PGLYRP4 PHF11 PHF6 PHGDH PHOX2B PIK3CA PKIB PLA2G2E PLA2G7 PLCE1 PLEKHG3 PLP1 POFUT2 POMC POMK POMT1 POMT2 PON1 PON2 POPDC3 POU2F1 POU3F3 PPARA PPARD PPARG PPARGC1A PPIA PPIL6 PPP2R5E PPP3R2 PQBP1 PRDM1 PRDX5 PREP PRG2 PRG3 PRKAR1A PRKCE PRODH PRRC2A PSMB5 PSMD1 PSMD3 PSMG1 PSORS1C1 PSRC1 PSTPIP1 PSTPIP2 PTGER4 PTGS1 PTGS2 PTPN11 PTPN2 PTPN22 PTPN6 PTPRC PTPRD PUS10 PYY QRSL1 RAB18 RAB32 RAB3GAP1 RAB3GAP2 RAB40AL RAC1 RAC2 RAF1 RAI1 RALBP1 RARRES2 RAVER2 RBP2 RBP4 REEP6 REG1A REG3A REL RETN REV3L RFC1 RFX6 RGMA RHOA RIGI RIPK2 RMI2 RNASE3 RNASET2 RNF123 RNF128 RNF186 RNPEPL1 RORB ROS1 RPF2 RPL7 RPL9 RPLP0 RPS23 RPS6KA3 RPS9 RRM2B RSPH6A RTEL1 RUNX1 RUNX3 RXRA S100A12 S100A8 S100A9 S100Z SAA1 SBNO2 SCD SCML4 SCN1A SCN5A SCUBE3 SELE SELENOS SELL SELP SEPHS1 SEPSECS SERPINA1 SERPINE1 SERTAD1 SESN1 SETBP1 SFTPD SHANK2 SHANK3 SIGLEC8 SLC10A2 SLC11A1 SLC15A1 SLC15A4 SLC16A10 SLC16A2 SLC16A9 SLC22A1 SLC22A16 SLC22A23 SLC22A4 SLC22A5 SLC23A1 SLC25A15 SLC25A20 SLC25A5 SLC26A2 SLC26A3 SLC2A4 SLC2A9 SLC38A9 SLC51A SLC51B SLC6A2 SLC6A4 SLC6A7 SLC6A8 SLC7A13 SLC7A6 SLC7A9 SLC9A6 SLCO1B1 SLCO3A1 SLCO6A1 SMAD1 SMAD2 SMAD3 SMAD4 SMAD5 SMAD6 SMAD7 SMARCA2 SMARCB1 SMARCD3 SMARCE1 SMPDL3A SMURF1 SMURF2 SNX3 SOAT1 SOCS1 SOCS2 SOCS3 SOCS5 SOD2 SPAG17 SPINK5 SPP1 SPTB SST ST6GAL1 ST8SIA4 STAG2 STAT1 STAT3 STAT4 STAT5A STAT5B STAT6 STOML3 STX8 STXBP1 SURF1 SYMPK SYNGAP1 SYP SZT2 TAB1 TAB2 TAF3 TAGAP TBC1D24 TBC1D7 TBL1XR1 TBR1 TBXT TCF12 TCF4 TCF7L2 TCN2 TCOF1 TDRD9 TEAD1 TF TFAP4 TFDP1 TFF1 TFF2 TFF3 TG TGFA TGFB1 TGFB2 TGFB3 TGFBR1 TGFBR2 TGFBR3 THBS1 THOC6 THSD7A TIMP1 TIMP2 TIMP3 TIMP4 TJP1 TLE1 TLR1 TLR10 TLR2 TLR3 TLR4 TLR5 TLR6 TLR7 TLR8 TLR9 TMEM183A TNF TNFAIP3 TNFRSF11B TNFRSF13B TNFRSF13C TNFRSF14 TNFRSF17 TNFRSF1A TNFRSF1B TNFRSF6B TNFRSF8 TNFSF10 TNFSF15 TNFSF18 TNIP1 TNNI3K TNRC6C TP53 TPH1 TPH2 TPMT TPP1 TRAF1 TRAF2 TRAF3 TRAF3IP2 TRAF4 TRAF5 TRAF6 TRAIP TRAPPC9 TRDN TREM1 TRIB1 TRIM66 TRPM2 TRPM6 TRPV1 TSBP1 TSLP TSPAN7 TSPAN8 TTC7A TTN TTR TUBGCP5 TUSC3 TYK2 UBA7 UBE2A UBE2L3 UBE3A UBR1 UCP2 UGT1A1 UGT1A7 UGT2B17 ULK1 UPF3B USP15 USP25 USP3 USP34 USP4 USP40 USP9X VASN VCAM1 VCAN VCX3A VDR VEGFA VIM VIP VLDLR VPS13B VTCN1 WASF1 WASHC1 WBP4 WDR36 XBP1 XDH XIAP XPO1 XRCC1 YDJC ZAP70 ZBTB33 ZBTB38 ZDHHC1 ZEB2 ZFAND6 ZFAT ZGPAT ZMIZ1 ZMYM3 ZNF266 ZNF300 ZNF365 ZNF678 ZPBP ZPBP2

Column: 12864_2017_3667_MOESM4_ESM.xlsx-Sheet1-Immune_Disorders
Caption: We retrieved from the literature [17–2**4**]  Total number of genes of each comorbid condition utilized for this study. Highlighted in blue are ASD sibling disorders. (XLSX 135 kb)
Genes (397): AARD ABCC8 ABLIM1 ACE ACTN4 ADAD1 ADAM33 ADAMTS9 ADD1 ADD2 ADORA2A AGPAT1 AGRP AGT AGTR1 AMD1 ANXA11 APEX1 APOA4 APOA5 APOM ARMC2 ARMS2 ASCC3 ATG5 ATP1A1 ATXN2 B4GALNT1 BDKRB1 BDKRB2 BDNF BEND3 BID BLTP1 BMP2 BMP4 BMP7 BNC2 BRAP BSN BTC BTN3A2 C1GALT1 C2 C4A C4B C6orf47 CALD1 CAPSL CASQ1 CBLB CCL2 CCL21 CCR2 CD28 CD4 CD44 CD48 CD58 CDH13 CDK11A CDK2 CDK6 CENPW CEP135 CEP85L CFTR CHN2 CISD2 CLEC1B CNDP2 CNR1 COL11A2 CPVL CR1 CRP CRYAB CSF2 CSF3 CTLA4 CUBN CXCL10 CXCL8 CXCL9 DCBLD1 DDO DLK1 DSE EGFL8 EIF4H ELMO1 ERAP1 F2 F5 FABP2 FAM135A FAM167A FAM184A FAS FASLG FBXO38 FIG4 FMN2 FN3K GAD1 GAD2 GAS6 GCLC GHR GIMAP5 GJA1 GJA4 GLP1R GPR6 GPX3 GPX4 GRIK2 GSC GSTP1 GTF3C6 HACE1 HAVCR2 HBB HDAC2 HERC2 HES1 HIF1A HJV HLA-A HLA-B HLA-DOA HLA-DQA1 HLA-DQA2 HLA-DRB1 HLA-DRB3 HLA-G HMGA2 HMGCS2 HMOX1 HNF1B HPD HSD11B2 HSF2 HSPA1B IAPP ICAM1 IFNB1 IFNG IFNW1 IGF2 IKZF1 IL10 IL12RB1 IL17RB IL17RE IL18 IL19 IL1B IL1RAP IL1RN IL2 IL20 IL21R IL23A IL23R IL26 IL2RB IL4 IL6 IL6R IL6ST IL7 INAVA INPPL1 INS INSR IRF8 ITGA2 ITGA4 ITGAM ITGB2 ITGB3 KIF5A KIR2DS2 KIRREL1 KLF11 KLHDC1 KNG1 LAG3 LAMA4 LBP LGALS3 LIPC LMO7 LRRC7 LY6G5B M1AP MAN1A1 MARCKS MBL2 MC4R MEFV MIA3 MICAL1 MICB MIF MIOX MMP1 MMP10 MMP11 MMP12 MMP13 MMP14 MMP15 MMP16 MMP17 MMP19 MMP2 MMP20 MMP24 MMP25 MMP26 MMP27 MMP28 MMP3 MMP7 MMP8 MMP9 MOG MPIG6B MTHFD1L MTHFR MTNR1B MTPAP MTR MTRES1 MTRR NCR3 NDST3 NELFE NEUROD2 NEUROG3 NFKBIA NHERF1 NLRP3 NOS1 NOS2 NOS3 NOTCH2 NOTCH3 NPHS2 NPPB NPY2R NR2E1 NR2F2 NRP1 NUDT1 NUS1 OAS2 OAS3 OCA2 OLR1 OS9 OSTM1 PAX2 PCIF1 PDCD1LG2 PDCD2 PDSS2 PDX1 PGM1 PHOX2B PIK3R1 PKD2 PKD2L1 PKIB PLAU PNPLA3 POLG POMC PON1 POPDC3 POU2F1 PPARD PPARGC1A PPIL6 PPT2 PREP PRF1 PRKCSH PRRT1 PRSS16 PSMB1 PTGER4 PTGS2 PTH PTPN1 PTPN22 PTPRN PYGL QRSL1 RAF1 RBM17 REG1A REG1B RETN REV3L RING1 RNF5 RNPEPL1 ROS1 RPF2 RSBN1 RUNX1 RXRB SCGB1A1 SCN5A SEL1L SELE SELL SELP SESN1 SETD7 SHBG SIRPG SLC16A10 SLC22A16 SLC22A2 SLC22A3 SLC22A5 SLC29A3 SLC2A10 SLC2A2 SLFN12L SMAD1 SMAD4 SMAD5 SMOC2 SMPDL3A SNX3 SOCS5 SORCS1 SP3 SPINK5 SREBF1 STAT1 SUMO4 SUOX SUV39H1 SUV39H2 TADA1 TAP1 TAPBP TBP TBXT TCF20 TCF7 TDRD9 TG TGFB1 TGFBR1 TGFBR2 TLR2 TLR4 TMPO TNF TNFRSF11B TNFRSF14 TNFRSF1A TNFRSF1B TNFRSF8 TNFSF15 TNFSF8 TPO TRAF3IP2 TRDN TRPC1 TRPM6 TRPV1 TXN TYK2 UBD UMOD UNC13B UTS2 VEGFA VWA7 VWF WASF1 ZAP70 ZDHHC1 ZFAND6 ZFAT ZGLP1 ZGPAT ZMIZ1 ZNF300

Column: 12864_2017_3667_MOESM4_ESM.xlsx-Sheet1-Intellectual_Disabilities
Caption: We retrieved from the literature [17–2**4**]  Total number of genes of each comorbid condition utilized for this study. Highlighted in blue are ASD sibling disorders. (XLSX 135 kb)
Genes (481): ABCA7 ABCB1 ABCC2 ABCD1 ABCD2 ABCD3 ABCD4 ACSL4 ACY1 ADA ADGRG1 ADRB2 AFF2 AHI1 AHSG AKAP5 AKR1C2 ALDH18A1 ALG13 ANKH ANKRD11 AP1S2 AP4B1 AP5Z1 APBA2 APOE APP AR ARHGAP11B ARHGEF6 ARID1A ARID1B ARID4A ARPP21 ARSA ARX ASPM ASTN2 ASXL1 ATN1 ATRX ATXN1 ATXN3 AUTS2 B3GALNT2 B3GLCT BACE1 BACE2 BBS9 BDNF BHMT BIN1 BMP15 BMPR2 BRAF CACNA1A CADPS2 CALHM1 CAMK2A CAMK4 CASK CBS CC2D1A CC2D2A CCDC22 CD1A CD1B CD1C CD1D CD1E CD2AP CD33 CD36 CD55 CDK5R1 CDKL4 CDKL5 CEP290 CEP89 CHD2 CHD8 CHL1 CHRDL1 CHRNA4 CHRNA7 CLASP2 CLIP1 CLU CNKSR2 CNTN4 CNTNAP2 COL2A1 COL6A1 COL6A2 COMT CPAP CPS1 CR1 CRBN CREBBP CRELD1 CRLF2 CROCC CRP CRPPA CTNNB1 CUL4B CUL7 CYFIP1 CYP17A1 CYP19A1 CYP2C19 CYP2C9 CYREN DAAM1 DAXX DCX DDHD2 DEAF1 DHCR7 DHFR DIO2 DLG1 DLG2 DLG3 DLGAP2 DLX2 DMD DMPK DNM1 DNMT3A DNMT3B DOC2A DPP10 DPP6 DRD2 DRD4 DTNBP1 DYRK1A EDN3 EDNRB EEF1A2 EFTUD2 EHMT1 EIF4A3 ELN EN1 EPHA1 ERBB4 ERCC2 ESCO2 ESR1 ESR2 ETS2 FA2H FAM120C FBLN2 FBN1 FBXO28 FKRP FKTN FLRT3 FLT3 FMR1 FOXB1 FOXC1 FOXG1 FOXP1 FOXP2 FRZB FSHR FTSJ1 FXN FXR2 GABRA2 GABRA4 GABRA5 GABRB3 GABRG1 GABRG3 GALT GATA1 GATA4 GATA5 GCH1 GCK GCNT2 GDF9 GDI1 GHR GLUD1 GLUD2 GMPR GPC3 GPI GPRIN2 GRIA3 GRIK4 GRIN1 GRIN3A GRIP1 GRM1 GRM7 GSTM1 GSTP1 GSTT1 GTF2I H3-3A HAPSTR1 HDAC4 HDAC9 HLA-DRB1 HMGB1 HNF1A HNRNPU HOXA1 HRAS HTT HUWE1 IDE IDS IDUA IFNG IKZF1 IL10 IL1A IL1B IL1RAPL1 IL1RAPL2 IL1RN IL6 INHA IQSEC2 JAG1 JAK2 JARID2 KAT6B KCNE1 KCNE2 KCNH2 KCNJ10 KCNJ3 KCNK9 KDM5C KIF4A KIF5C KMT2A KRAS KSR2 L1CAM LARGE1 LDLR LIN7A LRRTM2 MACROD2 MAGI2 MAOA MAP2K1 MAP2K2 MAPT MAX MBD5 MCAT MCPH1 MDM2 MDM4 MECP2 MED12 MEF2C METTL23 MFAP4 MPP7 MRPS9 MS4A6A MT-ND5 MTHFD1 MTHFR MTR MTRR MYLIP MYO9B NCALD NDE1 NDN NDP NEDD4 NF1 NFIX NIPBL NKX2-5 NLGN1 NLGN2 NLGN3 NLGN4X NMRK1 NONO NOS3 NPAP1 NPHP1 NR3C2 NRG1 NRGN NRXN1 NSD1 NSUN2 NTAN1 OBSL1 OCA2 OMG OPHN1 OSTF1 OTX1 PAH PAK2 PAK3 PARD3 PCBD1 PCDH19 PDE10A PDE4D PEX7 PGAP1 PHF6 PHF8 PICALM PIK3C3 PITX2 PLA2G6 PLEKHG3 PLP1 POMGNT1 POMK POMT1 POMT2 POU1F1 POU3F3 PQBP1 PRKAR1A PRKN PRNP PROCR PRODH PSEN1 PSMB5 PTEN PTK2 PTPN11 PTS QDPR RAB18 RAB3A RAB3GAP1 RAB3GAP2 RAB40AL RAC1 RAF1 RAI1 RCAN1 RET RFC1 RGMA RIPK4 RNF128 RNF213 RNPS1 RORB RPS6KA3 RRM2B RTEL1 RUNX1 SCN1A SCN2A SERPINA1 SETBP1 SGCE SHANK2 SHANK3 SHMT1 SHMT2 SIM2 SLC16A2 SLC19A1 SLC1A2 SLC1A3 SLC25A5 SLC2A1 SLC2A4 SLC6A3 SLC6A4 SLC6A7 SLC6A8 SLC9A6 SMAD4 SMARCA2 SMARCA4 SMARCB1 SMARCE1 SMC1A SMC3 SMG6 SNAP25 SOD2 SORL1 SOS1 SP4 SPG11 SPG21 SPON1 SPR SPTB SST ST7 STAG2 STOML3 STX1A STXBP1 SYNGAP1 SYP SYT1 SZT2 TBC1D24 TBC1D7 TBL1XR1 TBR1 TBX1 TBX2 TBX4 TBXT TC2N TCF12 TCF4 TCN1 TCN2 TCOF1 TFAP4 TFDP1 TGFBR1 TGFBR2 TH THOC6 TNF TNFRSF13B TP53 TPH2 TRAPPC9 TRIO TRPM6 TSC1 TSC2 TSHR TSPAN7 TUSC3 TYMS UBE2A UBE3A UBR1 UPF3A UPF3B USP34 USP7 USP9X VAMP2 VCX3A VIP VIPR2 VLDLR VPS13B WASHC1 WNK3 WRN XPO1 XRCC1 ZBTB21 ZBTB33 ZEB2 ZFHX4 ZFYVE26 ZMYM3 ZMYND11 ZNF630 ZNG1A

Column: 12864_2017_3667_MOESM4_ESM.xlsx-Sheet1-Learning_Disorders
Caption: We retrieved from the literature [17–2**4**]  Total number of genes of each comorbid condition utilized for this study. Highlighted in blue are ASD sibling disorders. (XLSX 135 kb)
Genes (81): ACOT13 ADAP2 ADRA2A AKR1C2 APOE APP ARID1B ATAD5 ATP2C2 BDNF BRAF CACNA1C CDK11A CDK11B CMIP CNTNAP2 CNTNAP5 COL4A2 COMT CRLF3 DAZAP1 DCDC2 DGKI DNAAF4 DNAH5 DOCK4 DRD1 EPHB2 FAM43A FMR1 FOXP2 GCFC2 GRIK1 GRIN2B GTF2H5 GUCY1A2 HTR1D KIAA0319 KIAA0319L LRRC37B LSG1 MAOA MEIS2 MFSD6 MRPL18 MRPL19 MTR MYO18B MYO5B NDST4 NEDD4L NF1 NGF NRCAM NUAK1 OMG PCSK6 PLA2G4B PLCB2 PRRT2 PRTG PSEN1 PTEN PTPN11 RAF1 RCAN3 RNF135 ROBO1 SAMD3 SFT2D1 SLC2A3 SLC6A3 SLC6A4 SOS1 SYNGAP1 TDP2 TEFM TPH1 TPH2 ZNF385D ZNF804A

Column: 12864_2017_3667_MOESM4_ESM.xlsx-Sheet1-Muscular_Dystrophy
Caption: We retrieved from the literature [17–2**4**]  Total number of genes of each comorbid condition utilized for this study. Highlighted in blue are ASD sibling disorders. (XLSX 135 kb)
Genes (82): ACE AGTR1 AMPD1 ANO5 APTX AQP4 AR ATN1 ATP2A1 ATP2A2 ATP2A3 ATP2B1 ATP2B2 ATP2B3 ATP2B4 ATP2C1 ATP2C2 ATXN1 ATXN3 CAPN3 CAV3 CLCN1 CNBP COQ2 CPT1A CPT1B CPT2 DES DMD DMPK DUX4 DYSF ENO3 FHL1 FKRP FKTN FLNC FMR1 FXN GAA GNE HLA-A HLA-B HLA-DRB1 HTR3B HTR7 HTT ISL1 KCNN3 KTN1 LAMA2 LARGE1 LDB3 LTBP4 MBNL1 MMD MMD2 MYH7 MYOZ1 MYOZ2 MYOZ3 NEURL2 NOS3 PABPN1 POMGNT1 POMT1 POMT2 PYGM RMDN1 RYR1 RYR2 RYR3 SGCA SGCB SGCG SGCZ SLCO1B1 SPP1 TGFBR2 TIA1 TRIM11 TRIM17

Column: 12864_2017_3667_MOESM4_ESM.xlsx-Sheet1-Obsessive_Compulsive_Disorder
Caption: We retrieved from the literature [17–2**4**]  Total number of genes of each comorbid condition utilized for this study. Highlighted in blue are ASD sibling disorders. (XLSX 135 kb)
Genes (368): AANAT ABCB1 ACHE ACTN2 ADA ADCYAP1 ADCYAP1R1 ADORA2A ADORA2B ADORA3 ADRA1A ADRA1B ADRA1D ADRA2A ADRB1 ADRB2 AGT AGTR1 AKAP9 ALDH5A1 APOE ARHGAP35 ASTN1 ASTN2 ATP10A ATXN1 AUTS2 AVP AVPR1A AVPR2 BDKRB1 BDKRB2 BDNF BTBD9 CACNA1C CALCA CALCB CAMK1 CARTPT CCK CCKAR CCKBR CCL2 CDH2 CDH9 CHAT CHRM1 CHRM2 CHRM3 CHRM5 CHRNA1 CHRNA2 CHRNA5 CHRNA6 CHRNA7 CHRNB1 CHRNB2 CHRNB3 CHRNB4 CHRND CHRNE CHRNG CNR1 CNTF CNTFR CNTN1 CNTN2 CNTN3 CNTN5 CNTN6 CNTNAP1 CNTNAP2 COMT CORT CPQ CRH CRHBP CRHR1 CRHR2 CRIPT CYP2C19 CYP2D6 DBH DBI DDC DISC1 DLG1 DLG2 DLG3 DLGAP1 DLGAP2 DLGAP3 DLGAP4 DRD1 DRD2 DRD3 DRD4 DRD5 DSC3 DTNBP1 EGF EGFR ESR1 ESR2 FAAH GABBR1 GABBR2 GABRA1 GABRA2 GABRA3 GABRA5 GABRA6 GABRB2 GABRB3 GABRD GABRE GABRG1 GABRG2 GABRG3 GABRP GABRQ GABRR1 GABRR2 GABRR3 GAD1 GAD2 GAL GALR1 GALR2 GALR3 GCH1 GDF2 GDNF GHRH GHRHR GLO1 GLRA1 GLRA2 GLRA3 GLRB GMFB GNB3 GNRH1 GNRH2 GNRHR GRIA1 GRIA2 GRIA3 GRIA4 GRIK1 GRIK2 GRIK3 GRIK4 GRIK5 GRIN2A GRIN2B GRIN3A GRIP1 GRK3 GRM2 GRM3 GRM4 GRM5 GRM6 GRM7 GRP HCN4 HCRTR1 HCRTR2 HGF HOMER1 HOMER2 HOXA1 HTR1A HTR1B HTR1D HTR1E HTR1F HTR2A HTR2B HTR2C HTR3A HTR3B HTR3C HTR3D HTR3E HTR4 HTR5A HTR6 HTR7 HTT IL1B IMMP2L INHBA INPP1 IQCK KCNN3 KDM4C KNG1 L1CAM LDLRAD3 LEP LEPR LHCGR LIF LMX1A LYN MAGI2 MAOA MAOB MAP2K5 MEIS1 MEIS2 MOG NANOGP8 NBEA NCAM1 NCAM2 NEUROD1 NEUROD2 NEUROD4 NEUROD6 NEUROG1 NFKBIL1 NGF NGFR NKX2-1 NLGN1 NLGN2 NOS1 NOS1AP NOS2 NOS3 NPPA NPPB NPPC NPR1 NPR2 NPR3 NPSR1 NPY NPY2R NPY5R NR3C1 NR3C2 NRCAM NRG1 NRG2 NRG3 NRP1 NRXN1 NRXN2 NRXN3 NSF NSUN4 NTF3 NTF4 NTRK1 NTRK2 NTRK3 NTS NTSR1 NTSR2 OCA2 OLFM1 OLIG1 OLIG2 OPRD1 OPRK1 OPRM1 OSM OXT OXTR PAH PBX1 PCYT1A PDXK PDYN PENK PICK1 PIK3CG PLCB4 PLCD1 PLCD4 PLCG1 PLCG2 PLD1 PLD2 PMCH PNMT POMC PPP1R1B PREB PRKCA PRL PRLR PRODH PTN PTPRD PYY RAPGEF4 RELN S100B SDC2 SERPINA1 SERPINA6 SGCE SHBG SHMT1 SHMT2 SKOR1 SLC17A6 SLC17A7 SLC18A1 SLC1A1 SLC1A2 SLC1A3 SLC1A4 SLC1A6 SLC1A7 SLC22A3 SLC6A1 SLC6A11 SLC6A12 SLC6A13 SLC6A2 SLC6A3 SLC6A4 SLC6A5 SLC6A9 SLITRK1 SLITRK5 SLTM SNAP23 SNAP25 SNAP29 SNAP91 SOD2 SST SSTR1 SSTR2 SSTR3 SSTR4 SV2A SYN1 TAC1 TAC3 TACR1 TACR2 TBXT TEAD1 TFIP11 THAP1 TNF TOR1A TPH1 TPH2 TRH TRHR TRIM32 TRPM7 TSC2 UBE3A UCN UCP2 VIP VIPR1 VIPR2

Column: 12864_2017_3667_MOESM4_ESM.xlsx-Sheet1-Panic_Disorder
Caption: We retrieved from the literature [17–2**4**]  Total number of genes of each comorbid condition utilized for this study. Highlighted in blue are ASD sibling disorders. (XLSX 135 kb)
Genes (369): AANAT ABCB1 ACE ACHE ACTN2 ADA ADCYAP1 ADCYAP1R1 ADH1B ADORA1 ADORA2A ADORA2B ADORA3 ADRA1A ADRA1B ADRA1D ADRA2A ADRB1 ADRB2 AGT AGTR1 AKAP9 AKR1C1 AKR1C2 AKR1C3 ALDH2 ALDH5A1 ANKRD20A1 ANO2 APOE AR ARHGAP35 ASIC1 ASIC2 ASTN1 ASTN2 ATP10A AUTS2 AVP AVPR1A AVPR1B AVPR2 BDKRB1 BDKRB2 BDNF BLOC1S6 CALCA CALCB CALCOCO1 CAMK1 CAMKK2 CARTPT CCK CCKAR CCKBR CHAT CHRM1 CHRM2 CHRM3 CHRM5 CHRNA1 CHRNA2 CHRNA5 CHRNA6 CHRNA7 CHRNB1 CHRNB2 CHRNB3 CHRNB4 CHRND CHRNE CHRNG CLU CNR1 CNTF CNTFR CNTN1 CNTN2 CNTN3 CNTN5 CNTN6 CNTNAP1 CNTNAP2 COMT CORT CREB1 CREM CRH CRHBP CRHR1 CRHR2 CRIPT CTNND2 CTSG DAOA DBH DBI DDC DISC1 DLG1 DLG2 DLG3 DLGAP4 DRD1 DRD2 DRD3 DRD5 DTNBP1 EFHC2 EGF EGFR ESR1 FAAH FXN GABBR1 GABBR2 GABRA1 GABRA2 GABRA3 GABRA5 GABRA6 GABRB1 GABRB2 GABRB3 GABRD GABRE GABRG1 GABRG2 GABRG3 GABRP GABRQ GABRR1 GABRR2 GABRR3 GAD1 GAD2 GAL GALR1 GALR2 GALR3 GDF2 GDNF GHRH GHRHR GHRL GHSR GLO1 GLRA1 GLRA2 GLRA3 GLRB GMFB GNB3 GNRH1 GNRH2 GNRHR GPX1 GRIA1 GRIA2 GRIA3 GRIA4 GRIK1 GRIK2 GRIK3 GRIK4 GRIK5 GRIN2A GRIN2B GRIN3A GRIP1 GRK3 GRM2 GRM3 GRM4 GRM5 GRM6 GRM7 GRP GRPR HCRTR1 HCRTR2 HLA-B HLA-DRB1 HOMER1 HOMER2 HOXA1 HTR1A HTR1B HTR1D HTR1E HTR1F HTR2A HTR2B HTR2C HTR3A HTR3B HTR4 HTR5A HTR6 HTR7 IKBKE IL10 IL19 INHBA INPP1 KNG1 L1CAM LDHA LDHB LEP LEPR LHCGR LIF LSAMP LYN MAGI2 MANEA MAOA MAOB MASP2 MBL2 NBEA NCAM1 NCAM2 NEUROD1 NEUROD2 NEUROD4 NEUROG1 NGF NGFR NLGN1 NLGN2 NOS1 NOS2 NOS3 NPPA NPPB NPPC NPR1 NPR2 NPR3 NPS NPSR1 NPY NPY1R NPY2R NPY5R NR3C1 NR3C2 NRCAM NRG1 NRG2 NRG3 NRP1 NRXN1 NRXN2 NRXN3 NSF NSUN4 NTF3 NTF4 NTRK1 NTRK2 NTRK3 NTS NTSR1 NTSR2 OCA2 OGG1 OPRD1 OPRK1 OPRM1 OSM OXT OXTR P2RX4 P2RX7 PAH PDE4B PDXK PDYN PENK PER2 PGR PICK1 PIK3CG PKP1 PLCB4 PLCD1 PLCD4 PLCG1 PLCG2 PLD1 PLD2 PLEKHG1 PMCH PNMT POMC PON1 PPP1R1B PREB PRKCA PRL PRLR PTK7 PTN PYY RAPGEF4 RELN RGS2 RGS7 S100B SDC2 SDK2 SERPINA1 SERPINA6 SHBG SHMT1 SHMT2 SLC17A6 SLC17A7 SLC1A1 SLC1A2 SLC1A3 SLC1A4 SLC1A6 SLC1A7 SLC5A4 SLC6A1 SLC6A11 SLC6A12 SLC6A13 SLC6A2 SLC6A3 SLC6A4 SLC6A5 SLC6A9 SLTM SNAP23 SNAP25 SNAP29 SNAP91 SRD5A1 SST SSTR1 SSTR2 SSTR3 SSTR4 SYN1 TAC1 TAC3 TACR1 TACR2 TBXT TFIP11 TMEM132D TMEM132E TMEM98 TPH1 TPH2 TRH TRHR TSC2 TSPO UBE3A UCN VIP VIPR1 VIPR2
